Paper: PMC5581431 (part 2 of 3)
Gene lists read by software from the paper's tables and supplementary files (Rummagene). Names were converted to human gene symbols, whatever the organism studied; row order is not kept.

Column: 12974_2017_946_MOESM5_ESM.xls-AD_CVD_3_BA21_Soluble-Unnamed_1
Caption: UC-ERLIC in the particulate proteomes of age-matched controls and AD + CVD (Additional file **5**)  List of proteins identified in the soluble and particulate brain fractions. (XLS 6489 kb)
Genes (2062): A1BG, A2M, AAK1, AARS1, ABAT, ABHD10, ABHD11, ABHD14B, ABI1, ABI2, ABLIM1, ABRACL, ACAA1, ACAA2, ACAD8, ACADM, ACADS, ACADSB, ACADVL, ACAN, ACAT1, ACAT2, ACBD7, ACO2, ACOT13, ACOT7, ACOT9, ACP1, ACSL6, ACTA1, ACTA2, ACTB, ACTBL2, ACTC1, ACTG1, ACTG2, ACTL6A, ACTL6B, ACTN1, ACTN2, ACTN3, ACTN4, ACTR1A, ACTR1B, ACTR2, ACTR3, ACTR3B, ACYP1, ACYP2, ADAM10, ADAM11, ADAM22, ADAM23, ADAP1, ADD1, ADD2, ADD3, ADGRL1, ADH5, ADIRF, ADK, AEBP1, AFG3L2, AGT, AHCY, AHCYL1, AHCYL2, AHNAK, AHNAK2, AHSG, AIF1L, AIFM1, AK1, AK2, AK3, AK4, AK5, AKAP1, AKAP12, AKAP9, AKR1A1, AKR1B1, AKR1B15, AKR1C1, AKR1C2, AKR1C4, AKR7A2, AKR7L, ALAD, ALB, ALCAM, ALDH1A1, ALDH1B1, ALDH1L1, ALDH1L2, ALDH2, ALDH4A1, ALDH5A1, ALDH6A1, ALDH7A1, ALDH9A1, ALDOA, ALDOB, ALDOC, ALMS1, ALYREF, AMBP, AMER2, AMPH, ANK1, ANK2, ANK3, ANKRD24, ANLN, ANP32A, ANXA1, ANXA11, ANXA2, ANXA4, ANXA5, ANXA6, ANXA7, AOX1, AP1B1, AP1M1, AP2A1, AP2A2, AP2B1, AP2M1, AP3B1, AP3B2, AP3D1, APCS, APEH, APLP2, APMAP, APOA1, APOA2, APOA4, APOB, APOC3, APOD, APOE, APOH, APOL1, APOL2, APOO, APPL1, APRT, AQP4, ARF1, ARF3, ARF4, ARF5, ARF6, ARFGAP1, ARHGAP1, ARHGAP44, ARHGDIA, ARHGEF6, ARHGEF7, ARID4A, ARL6IP5, ARL8A, ARL8B, ARMC1, ARPC2, ARPC3, ARPC4, ARPC5, ARPC5L, ARSA, ASAH1, ASMTL, ASPA, ASPM, ASRGL1, ATAD3A, ATAD3C, ATAT1, ATIC, ATL1, ATL3, ATOX1, ATP12A, ATP13A2, ATP1A1, ATP1A2, ATP1A3, ATP1A4, ATP1B1, ATP1B2, ATP1B3, ATP2A1, ATP2A2, ATP2A3, ATP2B1, ATP2B2, ATP2B3, ATP2B4, ATP2C1, ATP4A, ATP5F1A, ATP5F1B, ATP5F1C, ATP5F1D, ATP5F1E, ATP5IF1, ATP5ME, ATP5MF, ATP5MF-PTCD1, ATP5MG, ATP5MK, ATP5PB, ATP5PD, ATP5PF, ATP5PO, ATP6V0A1, ATP6V0C, ATP6V0D1, ATP6V0D2, ATP6V1A, ATP6V1B1, ATP6V1B2, ATP6V1C1, ATP6V1D, ATP6V1E1, ATP6V1F, ATP6V1G1, ATP6V1G2, ATP6V1H, ATRN, ATXN10, AUH, B2M, BABAM1, BAG6, BAIAP2, BANF1, BASP1, BCAM, BCAN, BCAP29, BCAP31, BCAS1, BCAS3, BCKDK, BCS1L, BECN1, BGN, BID, BIN1, BIRC6, BKGD, BLTP2, BLVRA, BLVRB, BOLA2, BOLA2B, BORCS7, BRD1, BRK1, BSCL2, BSG, BSN, C11orf68, C1QA, C1QB, C1QBP, C1QC, C1R, C2, C2CD2L, C3, C4A, C4B, C4BPA, C4BPB, C4B_2, C5, C6, C8A, C8G, C8orf82, C9, CA1, CA2, CABP1, CACNA1G, CACNA2D1, CACNA2D3, CACYBP, CADM2, CADM3, CADM4, CADPS, CALB2, CALCOCO1, CALD1, CALM1, CALM2, CALM3, CALR, CAMK2A, CAMK2B, CAMK2D, CAMK2G, CAMKK1, CAMKV, CAND1, CAND2, CANX, CAP1, CAP2, CAPG, CAPN1, CAPNS1, CAPS, CAPZA1, CAPZA2, CAPZB, CARHSP1, CARMIL2, CARNS1, CASKIN1, CAST, CAT, CAVIN1, CAVIN2, CBR1, CBR3, CBX1, CBX3, CC2D1A, CC2D1B, CCDC124, CCDC6, CCDC85C, CCDC92, CCK, CCS, CCT2, CCT3, CCT4, CCT5, CCT6A, CCT6B, CCT7, CCT8, CD200, CD47, CD59, CD5L, CD74, CD81, CD9, CD99L2, CDC37, CDC42, CDC42EP4, CDH13, CDKN1B, CDS2, CELF2, CEND1, CENPV, CEP170, CEP170B, CEP250, CEP290, CEP41, CETN1, CETN2, CFB, CFH, CFHR1, CFI, CFL1, CFL2, CHCHD3, CHCHD6, CHGA, CHGB, CHL1, CHMP4B, CHMP5, CHMP6, CHORDC1, CIRBP, CISD1, CKB, CKM, CKMT1A, CKMT2, CLASP2, CLDN11, CLIC4, CLINT1, CLIP1, CLIP2, CLIP4, CLSTN1, CLTA, CLTB, CLTC, CLTCL1, CLU, CMBL, CMPK1, CNBP, CNDP2, CNN1, CNN3, CNOT4, CNP, CNRIP1, CNTFR, CNTN1, CNTN2, CNTNAP1, CNTNAP2, COL12A1, COL14A1, COL18A1, COL1A1, COL1A2, COL3A1, COL4A1, COL4A2, COL4A5, COL6A1, COL6A2, COL6A3, COPS4, COPS5, COPS8, COQ9, CORO1A, CORO1C, CORO2B, COTL1, COX4I1, COX5A, COX5B, COX6B1, COX6C, COX7A2, COX7A2L, COXFA4, CP, CPE, CPLX1, CPLX2, CPN1, CPN2, CPNE1, CPNE3, CPNE5, CPNE6, CPNE9, CPPED1, CPSF6, CPSF7, CRABP1, CRACR2A, CREB3L1, CRIP1, CRIP2, CRK, CRKL, CRMP1, CROCC, CRYAB, CRYL1, CRYM, CRYZ, CRYZL1, CS, CSE1L, CSNK2A1, CSRP1, CSRP2, CST3, CSTB, CTBP1, CTBP2, CTNNA1, CTNNA2, CTNNB1, CTNND2, CTSB, CTSD, CTSL, CTSV, CTTN, CUL1, CUTA, CUX1, CWC22, CYB5A, CYB5R3, CYC1, CYCS, CYFIP1, CYFIP2, CYP4B1, CYRIB, CZIB, DAG1, DAP3, DARS1, DBI, DBN1, DBNL, DBT, DCLK1, DCLK2, DCN, DCTN1, DCTN2, DCTN4, DCXR, DDAH1, DDAH2, DDB1, DDT, DDX1, DDX17, DDX3X, DDX5, DECR1, DENR, DES, DFFA, DHX9, DLAT, DLD, DLG1, DLG2, DLG3, DLG4, DLGAP1, DLST, DMTN, DNAH11, DNAH17, DNAJA1, DNAJA2, DNAJB2, DNAJB4, DNAJB6, DNAJC13, DNAJC5, DNAJC6, DNM1, DNM1L, DNM2, DNM3, DNPH1, DPP6, DPP7, DPY30, DPYS, DPYSL2, DPYSL3, DPYSL4, DPYSL5, DST, DSTN, DTD1, DTNA, DTNB, DUSP3, DYNC1H1, DYNC1I1, DYNC1I2, DYNC1LI2, DYNLL2, DYNLRB1, DYNLRB2, DYNLT3, ECH1, ECHS1, ECI1, EDF1, EEA1, EEF1A1, EEF1A2, EEF1B2, EEF1D, EEF1G, EEF2, EFHD1, EFHD2, EFTUD2, EHD1, EHD2, EHD3, EIF1AX, EIF1AY, EIF2AK2, EIF2S1, EIF3E, EIF3F, EIF3I, EIF4A1, EIF4A2, EIF4A3, EIF4B, EIF4E, EIF4G2, EIF4H, EIF5, EIF5A, EIF5AL1, EIF6, ELAVL1, ELAVL2, ELAVL3, ELAVL4, ELOB, EMILIN1, EML6, ENDOD1, ENO1, ENO2, ENO3, ENOPH1, ENPP2, ENPP6, ENSA, EPB41, EPB41L1, EPB41L2, EPB41L3, EPHA3, EPHA4, EPHA5, EPHA7, EPHB1, EPHB2, EPHB3, EPHX1, EPN1, EPN2, EPN3, EPPK1, EPRS1, EPS15L1, ERH, ERI3, ERLIN1, ERLIN2, ERMN, ERP29, ESD, ESYT2, ETFA, ETFB, ETHE1, EZR, F13A1, F2, FABP3, FABP4, FABP5, FABP7, FAHD1, FAHD2A, FAHD2B, FAIM2, FAM120A, FAM162A, FAM171A2, FAM177A1, FAM3C, FARP1, FARSA, FARSB, FASN, FAT3, FAT4, FBXO2, FBXO44, FCHO1, FDXR, FGA, FGB, FGG, FH, FHL1, FIS1, FKBP1A, FKBP2, FKBP3, FKBP4, FKBP9, FLNA, FLNB, FLNC, FLOT1, FLOT2, FMN2, FMNL2, FMNL3, FMOD, FN1, FN3K, FNTA, FRMPD3, FSCN1, FTO, FUS, FXR1, FXR2, FXYD6, G3BP1, G3BP2, G6PD, GAA, GABARAPL2, GABBR2, GALK1, GANAB, GAP43, GAPDH, GAPDHS, GAS7, GATD3, GBF1, GC, GCA, GCDH, GCSH, GDA, GDAP1, GDI1, GDI2, GFAP, GFUS, GGACT, GGH, GID8, GIPC1, GIPC2, GIT1, GIT2, GJA1, GLIPR2, GLO1, GLOD4, GLRX, GLRX3, GLRX5, GLS, GLUD1, GLUD2, GLUL, GMFB, GMPR, GMPR2, GNA11, GNA13, GNA14, GNAI1, GNAI2, GNAI3, GNAL, GNAO1, GNAQ, GNAS, GNAT1, GNAT2, GNAT3, GNAZ, GNB1, GNB2, GNB3, GNB4, GNB5, GNG12, GNG2, GNG3, GNG7, GNG8, GNPDA1, GOLGA2, GOLGA3, GOT1, GOT2, GPD1, GPD1L, GPD2, GPHN, GPI, GPM6A, GPM6B, GPR158, GPRIN1, GPX1, GPX4, GRB2, GRHPR, GRIPAP1, GRM5, GRPEL1, GRSF1, GSK3A, GSN, GSPT1, GSPT2, GSR, GSTM2, GSTM3, GSTO1, GSTP1, GTPBP1, GUK1, H1-0, H1-2, H1-3, H1-4, H2AC11, H2AC12, H2AC14, H2AC18, H2AC20, H2AC25, H2AC4, H2AC6, H2AJ, H2AX, H2AZ1, H2AZ2, H2BC11, H2BC17, H2BC18, H2BC21, H2BC3, H3-3A, H3-3B, H3C15, H4C1, HADH, HADHA, HADHB, HAGH, HAPLN1, HAPLN2, HAPLN3, HAPLN4, HARS1, HBA1, HBB, HBD, HBG1, HCFC1, HDGFL3, HDHD2, HDLBP, HEBP1, HECTD4, HECW2, HEPACAM, HGS, HIBADH, HIBCH, HINT1, HINT2, HINT3, HK1, HK2, HKDC1, HLA-A, HLA-B, HLA-C, HLA-E, HLA-G, HMBS, HMGA1, HMGB1, HMGN2, HMOX2, HNRNPA0, HNRNPA1, HNRNPA1L2, HNRNPA2B1, HNRNPA3, HNRNPAB, HNRNPC, HNRNPCL1, HNRNPD, HNRNPDL, HNRNPF, HNRNPH1, HNRNPH2, HNRNPH3, HNRNPK, HNRNPL, HNRNPM, HNRNPR, HNRNPU, HNRNPUL1, HNRNPUL2, HOMER1, HP, HP1BP3, HPCAL1, HPCAL4, HPR, HPRT1, HPX, HRAS, HRG, HSBP1, HSD17B10, HSD17B4, HSD17B8, HSDL2, HSP90AA1, HSP90AB1, HSP90B1, HSPA12A, HSPA1A, HSPA1L, HSPA2, HSPA4, HSPA4L, HSPA5, HSPA6, HSPA8, HSPA9, HSPB1, HSPB6, HSPB8, HSPD1, HSPE1, HSPG2, HSPH1, HTRA2, HUWE1, HYOU1, IAH1, ICAM5, IDH1, IDH2, IDH3A, IDH3B, IDH3G, IGL, IGLL1, IGLL5, IGSF8, IMMT, IMPA1, IMPDH2, INA, INF2, INPP1, IPO5, IQGAP1, IRGQ, ISCU, ISOC2, ITGB1, ITIH1, ITIH2, ITIH4, ITPKA, ITSN1, ITSN2, IVD, JAM3, JCHAIN, JMJD7, JUP, KATNAL1, KATNAL2, KBTBD11, KCMF1, KCNAB2, KCTD12, KCTD3, KGD4, KHSRP, KIF15, KIF21A, KIF3B, KIF5A, KIF5B, KIF5C, KLC1, KLKB1, KMT2C, KNG1, KPNA4, KPNB1, KRAS, KRT1, KRT10, KRT2, KRT3, KRT4, KRT5, KRT6C, KRT7, KRT73, KRT76, KRT77, KRT79, KRT8, KRT80, KRT82, KRT84, KRT85, KRT86, KSR1, KTN1, L1CAM, L1TD1, LAMA2, LAMB2, LAMC1, LAMTOR5, LANCL1, LANCL2, LAP3, LASP1, LCP1, LDHA, LDHAL6A, LDHAL6B, LDHB, LDHC, LDHD, LETM1, LGALS1, LGALS3, LGALSL, LGI3, LHPP, LIMCH1, LIN7A, LIN7C, LIPE, LLGL1, LMNA, LMNB2, LONP1, LRP1, LRPPRC, LRRC47, LRSAM1, LSAMP, LSM7, LTF, LUM, LY6H, MACF1, MACROD1, MACROH2A1, MACROH2A2, MAG, MAGI2, MAGI3, MALRD1, MANF, MAOA, MAOB, MAP1A, MAP1B, MAP1LC3A, MAP1S, MAP2, MAP2K1, MAP2K2, MAP2K4, MAP4, MAP6, MAP7D2, MAPK1, MAPK10, MAPK3, MAPK9, MAPRE1, MAPRE2, MAPRE3, MAPT, MARCKS, MARCKSL1, MAT2A, MAT2B, MATR3, MB, MBLAC2, MBP, MCCC2, MCTS1, MDH1, MDH2, ME1, ME3, MECP2, MECR, MELTF, MESD, MFGE8, MGLL, MGST3, MICOS13, MIF, MINK1, MKNK1, MLC1, MLF2, MLST8, MMS19, MOB4, MOG, MPI, MPP1, MPP2, MPST, MRPL1, MRPL44, MRPS11, MRPS5, MSI2, MSN, MT-ATP6, MT-CO2, MT-CO3, MT-ND5, MT1E, MT1F, MT1G, MT1M, MT2A, MT3, MTCH1, MTCH2, MTDH, MTFR1L, MTHFD1, MTPN, MTSS2, MTURN, MTX2, MVD, MYEF2, MYH10, MYH11, MYH13, MYH14, MYH9, MYL1, MYL12A, MYL12B, MYL3, MYL6, MYL6B, MYL9, MYO18A, MYO1C, MYO1D, MYO1G, MYO5A, MYO5B, MYO5C, MYO9A, MYOCD, NACA, NADK2, NAGK, NANS, NAP1L1, NAP1L4, NAPA, NAPB, NAPEPLD, NAPG, NARS1, NAXD, NAXE, NCALD, NCAM1, NCAM2, NCAN, NCDN, NCKAP1, NCKIPSD, NCS1, NDE1, NDEL1, NDRG1, NDRG2, NDRG4, NDUFA10, NDUFA13, NDUFA2, NDUFA5, NDUFA6, NDUFA7, NDUFA8, NDUFA9, NDUFAB1, NDUFB10, NDUFB11, NDUFB8, NDUFS1, NDUFS2, NDUFS3, NDUFS4, NDUFS5, NDUFS6, NDUFS7, NDUFS8, NDUFV1, NDUFV2, NDUFV3, NEBL, NECAB1, NECAP1, NECTIN1, NEDD8, NEDD8-MDP1, NEFH, NEFL, NEFM, NEGR1, NEO1, NF2, NFASC, NFS1, NHERF1, NHERF2, NIPSNAP1, NIPSNAP2, NIPSNAP3A, NIPSNAP3B, NIT1, NIT2, NLGN1, NME1, NME1-NME2, NME2, NMT1, NNT, NOLC1, NONO, NOVA1, NPEPPS, NPLOC4, NPM1, NPTN, NQO2, NRAS, NRCAM, NRGN, NSF, NSFL1C, NT5M, NTM, NTPCR, NUCB1, NUCKS1, NUCLEOLIN, NUDC, NUDCD3, NUMBL, NUTF2, OBSL1, OGDH, OGDHL, OGN, OLA1, OLFML1, OLFML3, OMG, OPA1, OPALIN, OPCML, OPTN, ORM1, OSBPL1A, OTUB1, OXCT1, OXCT2, OXR1, OXSM, P4HB, PA2G4, PABPC1, PABPC1L, PABPC3, PABPC4, PACSIN1, PADI2, PAFAH1B1, PAFAH1B2, PAFAH1B3, PAK1, PAK2, PAK3, PALM, PALS1, PAM, PANK4, PAPLN, PAPSS1, PARK7, PARP1, PARVA, PC, PCBD2, PCBP1, PCBP2, PCBP3, PCCA, PCCB, PCDH1, PCDH15, PCDH9, PCDHGC4, PCLO, PCMT1, PCNP, PCP4, PCSK1, PCSK1N, PCYT2, PDCD5, PDCD6, PDCD6IP, PDE1C, PDE2A, PDE8A, PDHA1, PDHA2, PDHB, PDHX, PDIA3, PDIA4, PDIA6, PDLIM5, PDXK, PDXP, PEA15, PEBP1, PEF1, PEPD, PEX1, PFDN1, PFDN2, PFDN4, PFDN5, PFDN6, PFKL, PFKM, PFKP, PFN1, PFN2, PGAM1, PGAM2, PGAM4, PGD, PGK1, PGK2, PGLS, PGM1, PGM5, PGP, PHB1, PHB2, PHGDH, PHPT1, PHTF2, PHYHD1, PHYHIP, PHYHIPL, PICALM, PIN1, PIP4K2A, PIP4K2B, PIP5K1A, PIP5K1C, PIR, PITHD1, PKLR, PKM, PKP2, PKP4, PLA2G4B, PLAA, PLCB1, PLEC, PLEKHA1, PLEKHB1, PLG, PLGLB1, PLGLB2, PLIN3, PLIN4, PLP1, PLPBP, PLS3, PLXNA1, PMP2, PNP, PNPO, POLR2M, POTEE, POTEF, POTEI, PPA1, PPA2, PPAT, PPFIA4, PPIA, PPIAL4A, PPIB, PPIE, PPIF, PPM1A, PPM1B, PPM1F, PPME1, PPP1CB, PPP1R14A, PPP1R14C, PPP1R1B, PPP1R2, PPP1R2B, PPP1R7, PPP1R9B, PPP2CA, PPP2R1A, PPP2R1B, PPP2R2A, PPP2R2C, PPP2R2D, PPP3CA, PPP3CB, PPP3CC, PPP3R1, PPP5C, PPT1, PRB3, PRDX1, PRDX2, PRDX3, PRDX4, PRDX5, PRDX6, PREB, PRELP, PREPL, PRKACB, PRKAR2A, PRKAR2B, PRKCA, PRKCB, PRKCG, PRKCSH, PRKRA, PRNP, PROS1, PRPH, PRPS1, PRPS1L1, PRPS2, PRPSAP2, PRRT1, PRRT2, PRSS1, PRSS2, PRXL2A, PSAT1, PSD3, PSIP1, PSMA1, PSMA2, PSMA3, PSMA4, PSMA5, PSMA6, PSMA7, PSMA8, PSMB1, PSMB3, PSMB4, PSMB6, PSMC1, PSMC3, PSMC4, PSMC5, PSMC6, PSMD1, PSMD13, PSMD14, PSMD2, PSMD4, PSME1, PSME2, PSMF1, PSPC1, PTBP1, PTBP2, PTCD3, PTGDS, PTGES2, PTGES3, PTGR1, PTGR2, PTMA, PTMS, PTPA, PTPN11, PTPRD, PTPRF, PTPRK, PTPRZ1, PUDP, PURA, PURB, PURG, PVALB, PYGB, PYGL, PYGM, PZP, QDPR, QKI, QPRT, RAB10, RAB11A, RAB11B, RAB11FIP5, RAB12, RAB13, RAB14, RAB18, RAB1A, RAB1B, RAB27A, RAB27B, RAB2A, RAB2B, RAB30, RAB33B, RAB34, RAB35, RAB37, RAB39A, RAB3A, RAB3B, RAB3C, RAB3D, RAB44, RAB4A, RAB4B, RAB5A, RAB5B, RAB5C, RAB6A, RAB6C, RAB7A, RAB8A, RAB8B, RABEP1, RAC1, RAD23B, RALA, RALB, RALY, RALYL, RAN, RANBP1, RANGAP1, RAP1A, RAP1B, RAP1GAP, RAP1GDS1, RAP2A, RAP2C, RASAL1, RASEF, RBFOX1, RBFOX2, RBFOX3, RBM42, RBMX, RBMXL1, RBMXL2, RBMXL3, RBP1, RCN2, RCOR3, RDH13, RDX, REEP2, REEP5, REEP6, REPS1, RETSAT, REXO2, RGS6, RGS7, RHOA, RHOB, RHOC, RHOG, RIDA, RILPL1, RNH1, RO60, ROCK2, RPA2, RPH3A, RPL11, RPL12, RPL13, RPL14, RPL15, RPL18, RPL18A, RPL21, RPL22, RPL23, RPL23A, RPL26, RPL26L1, RPL30, RPL31, RPL6, RPL7, RPLP1, RPLP2, RPRD1B, RPS10, RPS10-NUDT3, RPS12, RPS14, RPS16, RPS17, RPS18, RPS19, RPS21, RPS28, RPS3, RPS3A, RPS4X, RPS5, RPS7, RPS8, RPSA, RRM2B, RSU1, RTCA, RTCB, RTN1, RTN3, RTN4, RTRAF, RUFY1, RUFY2, RUFY3, RUVBL1, RYR2, S100A1, S100A10, S100A11, S100A13, S100A4, S100A6, S100B, SAA4, SAMHD1, SAR1A, SARS2, SART1, SBDS, SCCPDH, SCG3, SCN8A, SCRN1, SDCBP, SDHA, SDHB, SDR39U1, SEBOX, SEC62, SELENBP1, SENP8, SEPTIN1, SEPTIN10, SEPTIN11, SEPTIN14, SEPTIN3, SEPTIN4, SEPTIN5, SEPTIN6, SEPTIN7, SEPTIN8, SEPTIN9, SERPINA1, SERPINA3, SERPINA4, SERPINA7, SERPINB1, SERPINC1, SERPIND1, SERPINE2, SERPINF1, SERPING1, SESTD1, SET, SF1, SF3B4, SF3B6, SFN, SFPQ, SFXN1, SFXN3, SGIP1, SGTB, SH3BGRL, SH3BGRL3, SH3BP1, SH3GL1, SH3GL2, SH3GL3, SH3GLB2, SHANK2, SHANK3, SHKBP1, SIRPA, SIRPB1, SIRT2, SIRT5, SKIC8, SKP1, SLC12A2, SLC12A5, SLC13A4, SLC17A7, SLC1A2, SLC1A3, SLC24A2, SLC25A10, SLC25A11, SLC25A12, SLC25A13, SLC25A18, SLC25A22, SLC25A3, SLC25A4, SLC25A5, SLC25A6, SLC3A2, SLC44A1, SLC4A1, SLC4A4, SLC6A1, SLC6A13, SLC6A17, SLC75A1, SLC7A5, SLK, SMAP1, SNAP25, SNAP29, SNAP91, SNAPIN, SNCA, SNCB, SNCG, SND1, SNPH, SNRPB, SNRPD1, SNRPD3, SNRPG, SNRPN, SNTA1, SNX1, SNX2, SNX3, SNX30, SNX6, SOBP, SOD1, SOD2, SORBS1, SORCS2, SORL1, SORT1, SP100, SPAG9, SPARCL1, SPECC1, SPEG, SPP1, SPR, SPTAN1, SPTB, SPTBN1, SPTBN2, SPTBN4, SRCIN1, SREK1, SRGAP1, SRGAP2, SRI, SRP14, SRP72, SRSF1, SRSF2, SRSF3, SRSF7, SRSF8, SSB, SSBP1, ST13, STAG2, STAU1, STAU2, STIP1, STK24, STK39, STMN1, STMN2, STOM, STOML2, STRAP, STRN, STRN3, STUB1, STX12, STX1A, STX1B, STX7, STXBP1, STXBP5L, SUB1, SUCLA2, SUCLG1, SUCLG2, SUGT1, SULT4A1, SUMO1, SUMO2, SUOX, SV2A, SV2B, SVIP, SYN1, SYN2, SYN3, SYNCRIP, SYNE1, SYNGAP1, SYNGR1, SYNGR3, SYNJ1, SYNM, SYP, SYT1, SYT2, SYT5, SYT7, TAB1, TAB3, TACC1, TAGLN, TAGLN2, TAGLN3, TALDO1, TANC2, TANGO2, TARS1, TBC1D10B, TBC1D31, TBCA, TBCB, TBCE, TCEAL3, TCEAL5, TCEAL6, TCP1, TERF2IP, TF, TFAM, TGFBI, TGM2, THY1, TIMM10, TIMM9, TINAGL1, TJP1, TJP2, TKT, TLN1, TLN2, TMOD1, TMOD2, TMOD3, TMPRSS13, TMSB10, TMSB4X, TNC, TNIK, TNR, TOLLIP, TOM1, TOM1L2, TOMM22, TOMM70, TOP2B, TP53I11, TPD52, TPD52L2, TPI1, TPM1, TPM2, TPM3, TPM4, TPP1, TPPP, TPPP3, TPR, TPRG1L, TPRKB, TPT1, TRA2A, TRA2B, TRIM2, TRIM28, TRIM3, TRPA1, TRPC7, TRPM7, TSC22D1, TSNAX, TSPAN7, TTR, TTYH3, TUBA1A, TUBA1B, TUBA1C, TUBA3C, TUBA3E, TUBA4A, TUBA4B, TUBA8, TUBAL3, TUBB, TUBB1, TUBB2A, TUBB2B, TUBB3, TUBB4A, TUBB4B, TUBB6, TUBB8, TUFM, TWF2, TXN, TXNDC17, TXNDC2, TXNDC5, TXNL1, TXNRD2, UAP1, UBA1, UBA52, UBAC1, UBAP2L, UBE2D1, UBE2D2, UBE2D3, UBE2F, UBE2I, UBE2K, UBE2L3, UBE2N, UBE2NL, UBE2O, UBE2V1, UBE2V2, UBFD1, UBQLN1, UBQLN2, UBXN1, UBXN6, UCHL1, UCHL3, UGGT1, UGP2, UNC79, UQCRB, UQCRC1, UQCRC2, UQCRFS1, UQCRH, UROD, USO1, USP14, USP15, USP5, USP7, VAC14, VAMP1, VAMP2, VAPA, VAPB, VARS1, VAT1, VAT1L, VBP1, VCAN, VCL, VCP, VDAC1, VDAC2, VDAC3, VGF, VIM, VPS26B, VPS29, VPS35, VPS45, VPS4B, VPS51, VSNL1, VTN, VWA1, WARS1, WASF1, WASF2, WASF3, WASL, WBP2, WDR1, WDR37, WNK1, WNK2, XRCC6, YARS1, YBX1, YES1, YWHAB, YWHAE, YWHAG, YWHAH, YWHAQ, YWHAZ, ZC3H4, ZFAND5, ZFR, ZFYVE1, ZYX
